Source: Rummagene, which extracts columns of genes from supplementary tables. Genes are given as human symbols even where the study used another organism, and not in the table's order.

Genes (20): CACYBP, CALCR, CCR3, CRH, CSPG5, FABP6, GAL, GLP1R, IL12A, LCN1, LHB, NR0B1, NR6A1, PGLYRP4, PLXNA1, PRKCG, QRFP, RAET1E, STC2, ULBP1
Column: Table_1.docx-0-gene
Caption: considered to have a statistically significant relationship with the OS of HCC patients ( **Table S1**)  Click here for additional data file

Genes (5): BIRC5, GLP1R, RAET1E, SPP1, STC2
Column: Table_3.docx-0-gene
Caption: specimens were validated the given signature set of 5 IRGs ( Figures 9A–E and **Table S3**)  Click here for additional data file

Paper: PMC9637590
